Paper: PMC11900266
Gene lists read by software from the paper's tables and supplementary files (Rummagene). Names were converted to human gene symbols, whatever the organism studied; row order is not kept.

Column: 12888_2025_Article_6650.nxml-Table_1-Item; 12888_2025_Article_6650.nxml-Table_4-Unnamed_0
Genes (5): IL10 IL1B IL2 IL4 IL6
